Source: Rummagene, which extracts columns of genes from supplementary tables. Genes are given as human symbols even where the study used another organism, and not in the table's order.

Genes (10): CUEDC2, EPO, IL17A, IL6, LIF, NDRG2, OSM, PKD1, PTPN11, RPN2
Column: 12964_2022_Article_924.nxml--Regulating_factors
Caption: Tb.Th, Tb.N and cortical thickness (Ct.Th) but an increase in Tb.Sp [54] (Tables 1, **2**)  Phenotypes of osteoblast linage cells with modified STAT3 signaling pathwayLIFSHP2IL-6IL-17APC1-CTEPONDRG2PKD1HIF-1αCUEDC2LepRRPN2mTOR1miR-135bmiR-3074-5p,miR‐224OSMIL-6/IL-6R

Paper: PMC9310501
